Paper: PMC3830526
Gene lists read by software from the paper's tables and supplementary files (Rummagene). Names were converted to human gene symbols, whatever the organism studied; row order is not kept.

Column: v1.xml-Table_1-Marker
Genes (10): CD8A, IL1A, CD4, MBP, GAPDH, ITGAX, IL10, IL17A, IL6, STAT3

Column: v1.xml-Table_3-Gene
Genes (8): MBP, IL10, IL17A, IL1A, IL6, CD4, STAT3, CD8A
